Paper: PMC13712338
Source: Rummagene, which extracts columns of genes from supplementary tables. Genes are given as human symbols even where the study used another organism, and not in the table's order.

Column: mmc2.docx-1-Common_targets
Genes (28): ADAM10, APEX1, BCHE, BLM, CDC25B, CDK2, CSNK2B, CTSD, DUSP3, EGLN1, GBA1, GPR55, HSP90AA1, KDM1A, KLF5, NFKB1, NPC1, NR3C2, NTRK3, PDGFRA, PIK3R1, PTGS1, PTPN1, PTPN2, TFPI, TLR4, TOP2A, TRIM24

Column: mmc2.docx-2-Names
Genes (29): ADAM10, APEX1, BCHE, BLM, CDC25B, CDK2, CSNK2B, CTSD, DUSP3, EGLN1, GBA1, GPR55, HSP90AA1, KDM1A, KLF5, NFKB1, NPC1, NR3C2, NTRK3, PC, PDGFRA, PIK3R1, PTGS1, PTPN1, PTPN2, TFPI, TLR4, TOP2A, TRIM24
